Gene lists read by software from the paper's tables and supplementary files (Rummagene). Names were converted to human gene symbols, whatever the organism studied; row order is not kept.

Genes (27): BACH1, BTRC, CCL21, CNR1, CREB3L3, CTNNB1, CXCR3, CYP1A1, CYP1A2, CYP1B1, CYP27A1, ESR1, HNF4A, NFE2L2, NR1H3, NR1I2, NR1I3, PIK3R1, PPARA, PRKCE, PRKCI, RPS6KB1, SLC13A1, SLCO1B3, STAP2, THRA, ZBTB20
Column: elife-20914-supp2.xls-IPA_Causal_networks-Ingenuity_analysis_of_causal_networks_for_differently_expressed_genes_P_0_05_in_the_liver_of_Trpm6_deficient_mice
Caption: diagram shows the top 5 of IPA Canonical Pathways significantly changed in mutant mice (**Supplementary file 2**)  Ingenuity Pathway Analysis (IPA) analysis of hepatic transcripts altered in Trpm6-deficient mice. Dataset is available from the Dryad Digital Repository (Chubanov and Gudermann, 2016). (1) IPA Canonical Pathways representing differentially expressed genes in the liver of Trpm6-deficient mice. (2) IPA Causal Networks for differentially expressed genes in the liver of Trpm6-deficient mice.DOI: http://dx.doi.org/10.7554/eLife.20914.023

Genes (20): BACH1, BTRC, CNR1, CREB3L3, CTNNB1, CYP1A1, CYP1A2, CYP1B1, CYP27A1, ESR1, HNF4A, NFE2L2, NR1H3, NR1I2, NR1I3, PPARA, PRKCI, SLC13A1, SLCO1B3, ZBTB20
Column: elife-20914-supp2.xls-IPA_Causal_networks-Unnamed_2

Paper: PMC5218537
